Gene lists read by software from the paper's tables and supplementary files (Rummagene). Names were converted to human gene symbols, whatever the organism studied; row order is not kept.

Genes (15): ELAVL1, FOS, HSP90AB1, IKBKB, IKBKE, IL17RA, JUND, MAPK14, MAPK8, MAPK9, RELA, S100A8, TAB2, TRADD, TRAF3
Column: CTM2-15-e70436-s001.docx-2-IL-17_signaling_pathway

Genes (14): CASP3, CASP8, HSP90AA1, JUN, MAP3K7, MAPK1, MAPK6, NFKB1, NFKBIA, TBK1, TNF, TNFAIP3, TRAF5, USP25
Column: CTM2-15-e70436-s001.docx-2-IL-17_signaling_pathway_1

Genes (16): CD4, FOS, HLA-DRA, HLA-DRB5, HSP90AA1, IL2RA, IL6R, MAPK14, NFATC3, NFKBIA, PLCG1, PPP3CB, PPP3CC, RUNX1, STAT5B, STAT6
Column: CTM2-15-e70436-s001.docx-2-Th17_cell_differentiation

Genes (16): CD3D, GATA3, HIF1A, HSP90AB1, IKBKB, IL2RG, IL6ST, JUN, MTOR, NFATC2, PPP3CA, PRKCQ, RELA, RORA, SMAD3, STAT1
Column: CTM2-15-e70436-s001.docx-2-Th17_cell_differentiation_1

Genes (16): HLA-DRB1, IFNGR1, IL27RA, LAT, MAPK1, MAPK8, MAPK9, NFATC1, NFKB1, PPP3R1, SMAD2, STAT3, STAT5A, TGFB1, TGFBR1, TGFBR2
Column: CTM2-15-e70436-s001.docx-2-Th17_cell_differentiation_2

Paper: PMC12328247
